Paper: PMC7374585
Source: Rummagene, which extracts columns of genes from supplementary tables. Genes are given as human symbols even where the study used another organism, and not in the table's order.

Column: 41419_2020_Article_2765.nxml--Gene
Caption: Total RNA was extracted from heart tissues or NRCMs using Trizol reagent (**1**)  Primers used for real-time RT-PCRTNFαIL6MCP1NOX2SOD2GAPDH
Genes (5): CYBB, SOD2, CCL2, IL6, GAPDH
